Paper: PMC13651660
Source: Rummagene, which extracts columns of genes from supplementary tables. Genes are given as human symbols even where the study used another organism, and not in the table's order.

Column: mmc2.xlsx-S_Table_I-Gene
Genes (6): VHL, ACVR1B, PTEN, STK11, TP53, SMARCA4

Column: mmc3.xlsx-313uniqueSNVSpliceAI_0_8-Gene_name
Genes (75): FAS, FLT1, DNMT3A, SMARCA4, ADGRB3, SLC22A23, GPS2, ARID2, HSCB, KMT2C, VHL, CNTNAP5, RB1, TCF7L2, B2M, VEGFA, ARHGAP25, NF1, KMT2A, KEAP1, KMT2D, SRGAP1, PAK5, PTPRT, RICTOR, SETD2, RASA1, COL12A1, PDGFRA, LRP5, CDH1, SPOP, LRP1B, HNRNPA2B1, SF3B1, RNF43, ARID1A, DDR2, MSH2, CTNNB1, NOTCH3, BRCA1, STK40, RUNX1, JAK1, DDX47, NCOA3, CREBBP, NF2, MET, C4BPA, SMAD4, CDH23, STK11, HGF, TP53, CD300LG, IL7R, ARHGEF11, PBRM1, JAK2, CCNE1, CTCF, WT1, KIT, NOTCH2, CHEK2, BAP1, PIK3R1, ETV6, ACAD9, MLH1, KDM5A, PTEN, ATM

Column: mmc3.xlsx-313uniqueSNVSpliceAI_0_8-Gene
Genes (105): SPOP, CDH1, DDX47, KMT2A, NOTCH2, SF3B1, KMT2D, RNF43, FGFR4, SMARCA4, ARID1A, PTPRT, POT1, TP53, CCNE1, SDHC, DDR2, CHEK2, KMT2C, NTRK3, PAK1, VEGFA, HSPD1, MAP3K13, BAP1, HNRNPA2B1, MET, CTCF, CDH23, LRP1B, ACVR1B, C4BPA, IL7R, STK40, ADGRB3, ETV6, COL12A1, SETD2, PLXNA4, FLT1, KEAP1, RICTOR, GPS2, LRP5, ACAD9, DOT1L, NOTCH3, FLT4, PTCH1, JAK1, NCOR1, ERBB4, VHL, CDKN1A, FUBP1, PAK5, NCOA3, NF2, CASP8, PBRM1, MLH1, NOTCH1, PIK3R1, COL11A1, ARHGAP25, WT1, CD300LG, MSH2, INPP4A, ROS1, ATM, CTNNB1, RB1, ARID2, EPHB1, NF1, FAS, TCF7L2, BRCA1, FAT1, HSCB, PTEN, MAX, CNTNAP5, KIT, SMAD4, RASA1, RUNX1, HGF, ARHGEF11, MSH3, PTPRD, CREBBP, SLC22A23, DNMT3A, JAK2, SRGAP1, TTN, STK11, KDM5A, BARD1, ETV1, BMPR1A, INPP4B, B2M
